Gene lists read by software from the paper's tables and supplementary files (Rummagene). Names were converted to human gene symbols, whatever the organism studied; row order is not kept.

Genes (6): SLC2A4, PFKFB3, PDP1, SLC2A1, PDK4, HK2
Column: mmc4.docx-0-Gene

Paper: PMC11665691
